Paper: PMC8264513
Source: Rummagene, which extracts columns of genes from supplementary tables. Genes are given as human symbols even where the study used another organism, and not in the table's order.

Column: fcell-09-664788.nxml--ORPs
Caption: localized at distinct MCSs and operate their own lipid transport/countertransport function (Figure 4 and **Table 1**)  Oxysterol-binding protein-related proteins (ORPs) that mediate transport or countertransport of lipids at membrane contact sites (MCSs)OSBPORP1ORP2ORP3ORP4ORP5ORP6ORP7ORP8ORP9ORP10ORP11
Genes (11): OSBP, OSBP2, OSBPL10, OSBPL11, OSBPL2, OSBPL3, OSBPL5, OSBPL6, OSBPL7, OSBPL8, OSBPL9
